Paper: PMC7649814
Gene lists read by software from the paper's tables and supplementary files (Rummagene). Names were converted to human gene symbols, whatever the organism studied; row order is not kept.

Column: fimmu-11-582657.nxml--Phenotype
Genes (5): CD19 CD27 CD5 ENTPD1 PTPRC
